Source: Rummagene, which extracts columns of genes from supplementary tables. Genes are given as human symbols even where the study used another organism, and not in the table's order.

Genes (41): AMER1, APC, ARID1A, ASXL1, BCOR, BRCA1, CDH1, CDKN2A, CREBBP, EGFR, EP300, ESR1, FBXW7, FGFR2, FGFR3, GATA3, IDH1, JAK1, KDM5C, KDM6A, KEAP1, KMT2D, KRAS, MAP3K1, MSH6, NFE2L2, NOTCH1, PBRM1, PIK3CA, PIK3R1, PPP2R1A, PTCH1, PTEN, RNF43, SETD2, SMAD4, SMARCA4, STK11, TP53, TSC1, VHL
Column: mmc4.xlsx-TableS2-Unnamed_2

Paper: PMC7815805
